Paper: PMC8355627
Source: Rummagene, which extracts columns of genes from supplementary tables. Genes are given as human symbols even where the study used another organism, and not in the table's order.

Column: fninf-15-691918.nxml--Unnamed_0
Caption: depends on the gene expression and on the coronal section location, as shown in **Table 1**  Average number of keypoint pairs used by the annotation expert (per gene and coronal section group)CALB1CALB2CCKNPYPVALBSSTVIP
Genes (7): CALB1, CALB2, CCK, NPY, PVALB, SST, VIP
